Gene lists read by software from the paper's tables and supplementary files (Rummagene). Names were converted to human gene symbols, whatever the organism studied; row order is not kept.

Genes (6): GRHL2, SNAI1, SNAI2, TWIST1, ZEB1, ZEB2
Column: cddiscovery201641.nxml--Unnamed_0
Caption: lines PEO1 and OVCA429, Mocetinostat and Entinostat significantly enhanced ZEB1, ZEB2 and TWIST1 expressions (**Table 1**)  Summary of the effect of HDACi on EMT transcription factors expression in epithelial- and mesenchymal-like cellsMocetinostat (5 μM)SNAI1SNAI2ZEB1ZEB2TWIST1GRHL2Entinostat (5 μM)CI994 (5 μM)

Paper: PMC4979427
